Paper: PMC8520727
Gene lists read by software from the paper's tables and supplementary files (Rummagene). Names were converted to human gene symbols, whatever the organism studied; row order is not kept.

Column: ACEL-20-e13439-s001.docx-3-Transcription_Factor
Caption: In Table **S1**  TABLE S1. Characteristics of the study sample at baseline (absolute number and percentage for categorical variables, mean and standard deviation for continuous variables); *p‐value: Chi‐Squared test for categorical variables; ANOVA test for continuous variablesTABLE S2. Results of the enrichment analyses using the classification of the UCSC Genome Browser for the relationship with CpG islands, open chromatin state and DNase hypersensitivity. P‐values were computed according to the algorithm implemented in the regioneR R packageTABLE S3. Results of the enrichment analyses using the ENCODE classification for chromatin states in embryonic stem cell (H1‐hESC). P‐values were computed according to the algorithm implemented in the regioneR R packageTABLE S4. Results of the enrichment analyses using the ENCODE classification for 58 protein TFBS in embryonic stem cell (H1‐hESC). P‐values were computed according to the algorithm implemented in the regioneR R packageTABLE S5. Results of the gene ontology enrichment analyses using the KEGG pathways classification as the reference dataset. P‐values were computed according to the algorithm implemented in the missMethyl R package, gometh functionFIGURE S1. Bisulphite conversion fluorescence intensities for type I (x‐axis) and type II (y‐axis) Illumina450K BeadChip probes. Chips are represented with different colours; the positions on the chip are represented with different symbols (i.e. empty square indicates row 1 and column 1; filled square indicates row 1 and column 2; empty circle indicates row 2 and column 1, etc.). Red dotted lines indicate the threshold of 10,000 suggested by the Illumina guidelines for the identification of bad quality samples to remove. Samples having bisulphite conversion fluorescence intensities lower than 10,000 for both type I and type II probes were excluded from the analysesFIGURE S2. Combat normalization of fluorescence intensities. Panels A and B reports fluorescence intensities (methylated and non‐methylated probes respectively) by chip before Combat normalization; Panels C and D reports fluorescence intensities (methylated and non‐methylated probes respectively) by chip after Combat normalization. Wet lab analyses were performed in three times, represented with three colors (red, green, and blue)  Click here for additional data file
Genes (35): ATF2 ATF3 BCL11A BRCA1 CEBPB CHD1 CHD2 CTCF EP300 EZH2 FOSL1 GTF2F1 HDAC2 JUN MYC NANOG POU5F1 RBBP5 REST RFX5 RXRA SIN3A SIX5 SP1 SP2 SP4 SRF SUZ12 TAF1 TAF7 TBP TCF12 TEAD4 USF2 YY1
